Gene lists read by software from the paper's tables and supplementary files (Rummagene). Names were converted to human gene symbols, whatever the organism studied; row order is not kept.

Genes (554): ABCD3, ABHD5, ABHD6, ABL2, ABTB2, ACACA, ACAT2, ADAM19, ADCY3, ADGRA3, ADGRL2, ADI1, AGMO, AGO4, AGTR2, AIDA, AKAP12, AKAP4, AKAP6, ALDH18A1, AMOT, ANLN, ANTXR1, APAF1, APBB1, APOBEC3G, APPL1, ARG2, ARHGAP42, ARHGEF39, ARHGEF6, ARID3B, ARL15, ARL8A, ARPP21, ATAD5, ATF3, ATF7IP, ATG2A, ATG4D, AURKA, BAG2, BAG3, BBX, BCAT1, BEST1, BHLHE40, BHLHE41, BORA, BPNT2, BRCA1, BRF2, BST2, BUB1, BUB1B, C12orf76, C1orf162, CADM1, CALML4, CAMK2N1, CASP2, CAVIN2, CCDC50, CCL20, CCL3, CCN1, CCN2, CCNA2, CCNE2, CCNG1, CD163L1, CD44, CD83, CDC25A, CDC7, CDCA8, CDK1, CDKL5, CDKN3, CDON, CEBPG, CENPI, CEP192, CEP55, CFH, CFI, CGRRF1, CHAC1, CHIC2, CHMP1B, CHRM3, CKAP2, CKAP2L, CLASP2, CLCN5, CLN6, CLSPN, CNN1, COL25A1, CPD, CPEB3, CPXM1, CREB5, CREBRF, CRISPLD1, CRTC2, CRTC3, CRYAB, CSRNP3, CXCL11, CXCL8, CYLD, CYTL1, DAAM2, DAGLB, DBI, DCBLD2, DEPDC1, DET1, DHCR24, DLGAP4, DLGAP5, DMXL2, DNA2, DNAJB5, DOCK10, DPY19L1, DPY19L4, DRAM1, DSN1, DUSP1, DUSP10, DUSP14, DUSP16, DUSP5, DUSP8, E2F7, E2F8, ECHDC1, ECT2, EDRF1, EFNB2, EGLN3, EGR1, ELL2, ELOVL4, ELOVL6, EMB, EMILIN2, EML4, ENTPD6, ESCO2, EXO1, EXTL2, FADS1, FADS2, FAM161A, FAM20A, FAM217B, FANCI, FBXO32, FBXO5, FDPS, FEM1C, FGF5, FIGNL1, FITM1, FLCN, FMN1, FMOD, FMR1, FNIP1, FOSL1, FOXP1, FXYD5, G0S2, GAL, GALNT10, GASK1B, GATM, GDF15, GDPD5, GGA2, GLT8D2, GMPR, GOT1, GPAT3, GPC3, GPER1, GPRC5A, GPX8, GREB1, GREM1, GSR, GYG2, HADH, HAS2, HBEGF, HELLS, HIBCH, HLA-A, HLTF, HMGA1, HMGN2, HMGN3, HMGN5, HMMR, HOXA2, HPRT1, HSD17B4, HSDL2, HSPA1A, HSPA1B, HSPB8, HSPBAP1, HTR1D, IDH1, IDI1, IER2, IER3, IGF2BP3, IL17RD, INA, INSIG2, IRAK2, ITGA3, ITGA4, ITGA5, ITGB3, JADE1, JARID2, JUN, JUNB, KATNBL1, KAZALD1, KCNJ3, KCNMA1, KCNMB4, KDM6B, KDM7A, KIAA0586, KIF18A, KIF20A, KIF4A, KLF4, KLHL21, KRABD4, KRT17, LANCL1, LAPTM5, LDB2, LDHA, LDHB, LIF, LIMCH1, LIN37, LITAF, LMO7, LONRF3, LOXL4, LRRCC1, LTO1, LUM, LY6K, MAFF, MAN1A1, MAN1A2, MANEA, MAP2K6, MAP3K14, MAPK6, MAST4, MASTL, MBNL3, MC5R, MCCC2, MCM10, MCM3, MCM6, MED1, MEOX2, MGAT5, MICAL2, MIS18BP1, MLEC, MLIP, MMAB, MOK, MOV10, MPHOSPH9, MPZL1, MRM3, MSANTD3-TMEFF1, MSH2, MSH6, MSMO1, MTX3, MX2, MXD1, MYADM, MYC, MYO5B, NAPEPLD, NAV3, NCALD, NCAPG2, NCBP1, NCF2, NCOA2, NDC80, NFATC2, NFIL3, NFKBIZ, NGF, NKAIN3, NPTX2, NR1D2, NREP, NRIP3, NRP2, NT5DC2, NTN4, NUAK2, NUCKS1, NUP210, ODC1, OPHN1, ORC1, OSCP1, OSER1, OTUD1, P4HA1, PAQR5, PARPBP, PBK, PBRM1, PCBD2, PCNA, PCYOX1, PDE4DIP, PDK1, PDPN, PEA15, PEG10, PIK3C2A, PIK3R1, PIPOX, PITPNC1, PLCE1, PLEKHM1, PLPP2, PMEPA1, PODXL, POFUT3, POGLUT3, POLB, POMK, PPIL3, PPP1R15A, PPP1R18, PPP1R37, PRICKLE1, PRIM1, PROM1, PRPS2, PSRC1, PTGS2, PTPRF, PVR, PWWP3B, RAB11FIP1, RAB39B, RAB3B, RAD51AP1, RAD54L, RALA, RANBP3L, RARB, RBBP8, RBFOX1, RBL2, RELB, RFC1, RFPL4A, RGS10, RHOB, RHOBTB3, RND3, RNF11, RNF150, RNF170, RNF19B, RNF5, ROBO3, ROPN1L, RPA1, RRAD, RRAS2, RRM1, RRM2, RUMY1, RUMY2, RUMY4, SACK1D, SACK1G, SBSPON, SCD, SCN9A, SCP2, SCX, SELENBP1, SEMA3E, SEMA4B, SEMA7A, SERPINE1, SERPINF1, SERPING1, SERPINI1, SESN2, SESN3, SFPQ, SFRP4, SGCD, SGK1, SGO2, SH3RF1, SHROOM3, SIK1, SIM2, SIRT6, SKA1, SKP2, SLC15A4, SLC19A2, SLC25A30, SLC25A33, SLC25A46, SLC2A10, SLC2A9, SLC41A2, SLC44A2, SLC49A4, SLC6A15, SLC6A8, SLC7A1, SLC7A5, SLF1, SLF2, SLFN11, SLFN12, SMAD7, SMARCA1, SMARCD2, SMC2, SMC4, SMG9, SMOX, SNAI1, SNAPC3, SNX9, SPAG5, SPRY1, SPSB1, SPTLC3, SSR1, SSU72, STAG2, STAM, STARD10, STAU2, STEAP1, STEAP1B, STEAP2, STS, STX18, SYNPO, SYNPO2, TACC3, TACR3, TAGLN, TAGLN2, TBC1D22B, TBX3, TCEA3, TCP11L2, TECR, TET1, THBD, THSD4, TIPARP, TK1, TLCD1, TLCD5, TLR3, TMEFF1, TMEM263, TMEM50B, TMEM63B, TMEM65, TMEM71, TMEM87B, TMEM88, TMPO, TMX4, TNC, TNFAIP3, TNFRSF10B, TNFRSF12A, TNFRSF9, TNFSF10, TOP2A, TOX, TPI1, TRAF1, TRAPPC10, TRIB1, TRIB3, TRIM2, TRIM22, TRIM34, TSPAN5, TSPAN7, TTI1, TTK, TUBD1, TYMS, UBALD2, UPP1, USF3, USP46, UTRN, VCPKMT, VEGFA, VEGFC, VPS37B, VPS37C, WDCP, WDR76, WDR82, YPEL5, ZBTB43, ZBTB5, ZC3HAV1L, ZFAND2A, ZFP36, ZMYM3, ZNF268, ZNF565, ZNF605, ZNF660, ZNF730, ZNF827, ZRANB2, ZRANB3
Column: 41467_2021_25829_MOESM4_ESM.xlsx-A_shDBX1_DEGs-Gene
Caption: (n = 4) ASPcKO tumors (n = 4), in duplicate. b DBX1 mRNA expression (log**2**)  Supplementary Data 2

Genes (359): ALX1, ALX3, ALX4, ARID3A, ARID3B, ARID5A, ARX, ASCL2, ATF1, ATF3, ATF4, ATOH1, BARHL1, BARHL2, BARX1, BHLHA15, BSX, CDX1, CDX2, CEBPA, CEBPB, CEBPD, CEBPE, CEBPG, CREB1, CREB3L2, CREB5, CREM, CRX, CUX1, CUX2, DBP, DLX1, DLX2, DLX3, DLX4, DLX6, DMBX1, DUX4, DUXA, E2F1, E2F4, E2F6, EGR1, EGR2, ELF1, ELF5, ELK1, ELK3, ELK4, EMX1, EMX2, EN1, EN2, EOMES, ERF, ERG, ESRRB, ESRRG, ESX1, ETS1, ETV1, ETV2, ETV3, ETV4, ETV5, ETV6, EVX1, EVX2, FEV, FIGLA, FLI1, FOS, FOSL1, FOSL2, FOXA1, FOXA2, FOXB1, FOXC1, FOXC2, FOXD1, FOXD2, FOXD3, FOXF2, FOXG1, FOXH1, FOXI1, FOXJ2, FOXJ3, FOXK1, FOXL1, FOXO1, FOXO3, FOXO4, FOXO6, FOXP1, FOXP2, FOXP3, FOXQ1, GABPA, GATA1, GATA2, GATA3, GATA4, GATA5, GBX1, GBX2, GCM1, GCM2, GFI1, GFI1B, GLIS2, GMEB1, GRHL1, GSC, GSC2, GSX1, GSX2, HES1, HESX1, HEY1, HEY2, HIC1, HIC2, HINFP, HLF, HLTF, HMBOX1, HMX1, HMX2, HMX3, HNF1A, HNF1B, HNF4G, HOXA10, HOXA11, HOXA13, HOXA2, HOXA5, HOXA9, HOXB13, HOXB2, HOXB3, HOXB5, HOXC10, HOXC11, HOXC12, HOXC13, HOXC9, HOXD11, HOXD12, HOXD13, HOXD3, HOXD8, HOXD9, HSF1, HSF2, HSF4, ID4, INSM1, ISL2, ISX, JDP2, JUN, JUNB, JUND, KLF1, KLF12, KLF14, KLF16, KLF4, KLF5, LBX1, LBX2, LHX2, LHX3, LHX4, LHX6, LHX8, LHX9, LIN54, LMX1A, LMX1B, MAFB, MAFK, MEF2A, MEF2B, MEF2C, MEF2D, MEIS1, MEIS2, MEIS3, MEOX1, MEOX2, MGA, MITF, MIXL1, MNX1, MSX1, MSX2, MTF1, MYB, MYC, MYOD1, MYOG, MZF1, NEUROD2, NEUROG1, NEUROG2, NFAT5, NFATC1, NFATC2, NFATC3, NFE2, NFIA, NFIC, NFIX, NFYA, NFYB, NHLH1, NKX2-3, NKX2-5, NKX2-8, NKX3-1, NKX3-2, NKX6-1, NKX6-2, NOBOX, NOTO, NPAS2, NR2C2, NR2E1, NR2E3, NR2F1, NR4A2, NR5A2, NRF1, NRL, OLIG1, OLIG3, ONECUT1, ONECUT2, ONECUT3, OTX1, OTX2, PAX2, PAX3, PAX4, PAX7, PBX1, PDX1, PHOX2A, PHOX2B, PITX1, PITX3, PKNOX1, PKNOX2, PLAG1, POU2F1, POU2F2, POU3F1, POU3F4, POU4F1, POU4F2, POU4F3, POU5F1B, POU6F1, POU6F2, PRDM1, PROP1, PROX1, PRRX1, PRRX2, RAX, RAX2, REL, RELA, RFX1, RFX4, RHOXF1, RORA, RREB1, RUNX1, RUNX2, RUNX3, SHOX, SHOX2, SMAD3, SNAI2, SOX10, SOX17, SOX2, SOX3, SOX5, SOX6, SOX9, SP1, SP2, SP3, SP8, SPDEF, SPI1, SPIB, SPIC, SPZ1, SREBF1, SRY, STAT1, STAT3, STAT4, STAT6, TBP, TBR1, TBX1, TBX15, TBX2, TBX20, TBX21, TBX4, TBX5, TBXT, TCF12, TCF3, TCF4, TCF7L2, TCFL5, TEAD1, TEAD3, TEAD4, TEF, TFAP2A, TFAP2B, TFAP2C, TFCP2, TFE3, TFEC, TGIF1, TGIF2, THAP1, TWIST2, UNCX, USF1, VAX1, VAX2, VENTX, VSX1, VSX2, YY1, ZBTB18, ZBTB33, ZEB1, ZFX, ZIC1, ZIC3, ZIC4, ZNF143, ZNF263, ZNF354C, ZNF740
Column: 41467_2021_25829_MOESM7_ESM.xlsx-Fig_5a-Transcription_Factor_Binding_Sites_within_1000_bp_of_DBX1_TSS

Genes (239): ACY3, ADAMTS15, ADAMTS4, ADAMTS9, ADGRG6, AFAP1L2, ALDH1A2, ALPL, ANGPTL4, ANLN, APLN, ARHGAP11A, ARHGAP19, ARHGAP36, ASB4, ASF1B, ASPM, ATAD2, ATAD5, AURKA, AURKB, B3GNT5, BCL6B, BIRC5, BLM, BORA, BRCA1, BRCA2, BUB1, BUB1B, CACNA1G, CAPN6, CCNA2, CCNB1, CCNB2, CCNE1, CCNF, CDC20, CDC25C, CDCA2, CDCA3, CDK1, CDKN1C, CDKN2C, CDKN3, CENPA, CENPE, CENPF, CENPH, CENPI, CENPK, CENPM, CENPN, CEP55, CHAF1A, CHAF1B, CIAO3, CKAP2, CKAP2L, CKS2, CLCN5, CNIH2, COL26A1, COLEC10, DBF4, DBX1, DDIAS, DEPDC1, DEPDC1B, DHFR, DLGAP5, DLX5, DPYSL4, DTL, DTX4, E2F7, ECT2, EMILIN3, ESCO2, EXO1, EYA2, EZH2, FABP7, FANCI, FBN2, FGFR4, FIGNL1, FNBP1L, FOXM1, FXYD7, GEN1, GLIPR2, GLP1R, GPC3, GRB10, H1-1, H1-10, H1-5, H2AC11, H2AC21, H2AC4, H2AX, H2BC12, H4C16, HELLS, HEPH, HMGA2, HMGB2, HMMR, HSD11B2, HUNK, IGF2BP1, IGF2BP3, IGSF3, IL17B, IQGAP3, ISLR2, ITGA2, ITM2A, KCND3, KIF11, KIF14, KIF15, KIF18A, KIF18B, KIF20A, KIF20B, KIF22, KIF23, KIF24, KIF2C, KIF4A, KNL1, KNSTRN, KNTC1, LFNG, LHFPL2, LIG1, LMNB1, LPAR4, LY75, MAD2L1, MASTL, MCM2, MCM3, MCM4, MCM5, MDK, MELK, MEST, MEX3A, MIS18BP1, MKI67, MMP9, MMS22L, MPPED2, MYEF2, NASP, NCAPD2, NCAPG, NCAPG2, NCAPH, NDC80, NEIL3, NETO2, NGFR, NNAT, NPAS3, NPL, NRK, NSL1, NT5DC2, NUF2, NUSAP1, PANX3, PARPBP, PAX7, PBK, PDE1C, PDE3A, PEG10, PI15, PLAGL1, PLK1, PLK4, PODNL1, POLE, POLQ, PRC1, PRIM1, PRR11, PRTG, PTCH2, RACGAP1, RAD51AP1, RRM2, RTL3, S1PR3, SACK1D, SGO1, SH3YL1, SHCBP1, SHISAL2A, SKA3, SKP2, SLC25A13, SLC38A4, SLC44A5, SMC2, SOSTDC1, SPAG5, SPC25, SPDL1, SPON2, SSTR2, STIL, STMN1, TACC3, TCF19, TEAD2, TENT5C, TICRR, TMEM255A, TMPO, TOP2A, TPX2, TRIM59, TROAP, TSPAN11, TTK, TTYH3, TYMS, UBE2C, UHRF1, ULBP1, VSTM4, WDHD1, ZCWPW1, ZWILCH
Column: 41467_2021_25829_MOESM7_ESM.xlsx-Fig_5a-Increased_Expression_of_Genes_in_ASPcKO_tumors_vs_ASP_WT_tumors

Genes (42): ALX4, CREB5, FOSL2, FOXO1, GLI2, GLI3, GLIS2, HES1, KLF13, KLF4, LMX1B, MEF2A, MEOX2, MSC, MYF6, MYOD1, NFATC1, NFIA, NFIB, NFIX, NR2E3, NR3C1, PAX7, PKNOX2, RARA, RREB1, RUNX1, RUNX2, RXRA, SMAD3, SOX6, SOX8, SP3, SREBF1, TBX1, TBX2, TCF3, TEAD1, TEAD3, TGIF1, UNCX, ZNF423
Column: 41467_2021_25829_MOESM7_ESM.xlsx-Fig_5b-SJ_CRC

Genes (25): ETS1, FOSL2, FOXO1, HIVEP2, JUNB, JUND, MEF2D, MYCN, MYOD1, MYOG, PAX7, PITX2, PITX3, PKNOX2, RARA, RELA, RREB1, SMAD3, SNAI1, SOX8, SREBF1, TGIF1, XBP1, YY1, ZBTB16
Column: 41467_2021_25829_MOESM7_ESM.xlsx-Fig_5b-NCI_CRC

Genes (41): ARHGAP19, ARID3B, BHMT2, BID, BLOC1S4, CCDC77, CITED4, CUL9, DUSP19, EBF3, EDA, FAM216A, FANCF, HEY1, HRAS, HSBP1L1, INKA1, IRS1, KLHL21, KRT32, MMP20, MNS1, MYOD1, NT5M, OSCP1, PAX7, PITX3, PNKD, PRAP1, R3HCC1, SAMD3, SECISBP2L, SLC35D1, SNCA, SNU13, SRSF3, TCFL5, TMEM250, TRIM16, XCL1, ZNF814
Column: 41467_2021_25829_MOESM7_ESM.xlsx-Fig_5b-DepMap

Genes (7): ATF3, DBX1, DHCR24, DUSP1, FOSL1, GSR, PROM1
Column: 41467_2021_25829_MOESM7_ESM.xlsx-Supplementary_Fig_S6d-Unnamed_0

Paper: PMC8448747
